Paper: PMC10739564
Source: Rummagene, which extracts columns of genes from supplementary tables. Genes are given as human symbols even where the study used another organism, and not in the table's order.

Column: v319.xml-Table_1-Gene_Symbol
Genes (17): A1BG ATP1A1 CLIC5 COL1A2 COL4A1 EFEMP1 FBLN1 FBN2 GSTM3 HAS2 HSPA4 IL1RAP SERPINF2 SERPING1 SERPINH1 VCAN VTN

Column: v319.xml-Table_2-Gene_Symbol
Genes (14): A1BG ATP1A1 COL1A2 COL4A1 EFEMP1 FBLN1 FBN2 GSTM3 HAS2 HSPA4 IL1RAP SRSF1 VCAN VTN

Column: v319.xml-Table_3-Gene_Symbol
Genes (14): ATP1A1 CLIC5 COL1A2 COL4A1 EFEMP1 FBLN1 FBN2 GSTM3 HAS2 HSPA4 IL1RAP SRSF1 VCAN VTN
